Paper: PMC10060159
Source: Rummagene, which extracts columns of genes from supplementary tables. Genes are given as human symbols even where the study used another organism, and not in the table's order.

Column: 41589_2022_1244_MOESM8_ESM.xlsx-6c-Gene
Genes (69): ALDH18A1, APOD, CANX, CDK1, DSC1, EEF1D, EIF4H, FLNB, FUBP1, GDI2, GSTP1, HBA2, HNRNPA0, HNRNPD, HNRNPDL, HNRNPH1, HNRNPH3, HNRNPK, HSPA1B, HSPA5, HSPA8, HSPB1, HSPD1, HSPH1, IDH3A, ILF2, JUP, KCTD12, KHSRP, KPNA2, LARP1, LMNA, MCM3, MRPS34, NASP, NUCLEOLIN, NUDT5, OAT, PABPC1, PDIA3, PLS3, RAB10, RAB11A, RPF2, RPL13, RPL18, RPL19, RPLP0, RPS3A, RPS9, RPSA, SERBP1, SRSF3, SRSF6, SRSF9, SSB, STIP1, SYNCRIP, TAGLN2, TCOF1, TMPO, TOP2A, TOP2B, TPI1, TUBB3, UBAP2L, VIM, YWHAB, YWHAZ
